Paper: PMC6133715 (part 2 of 7)
Gene lists read by software from the paper's tables and supplementary files (Rummagene). Names were converted to human gene symbols, whatever the organism studied; row order is not kept.

Column: NIHMS979718-supplement-Sup_Table_3.xlsx-Fig2b_Basal-Unnamed_0
Caption: a reproducible distribution of cell types across patients (Fig. 1b,c; Extended Data Figs. 1c–e&2a–e; **Supplementary Table 3**)
Genes (24): BTF3, DST, EGR1, EIF1, ETS2, IFITM3, IL33, JUNB, KRT15, KRT17, KRT5, LAMB3, MMP10, POSTN, RPL10A, RPL13A, RPL3, RPL4, RPS25, RPS9, S100A2, SERPINF1, TNC, TP63

Column: NIHMS979718-supplement-Sup_Table_3.xlsx-Fig2b_Diff_Sec-Unnamed_0
Caption: a reproducible distribution of cell types across patients (Fig. 1b,c; Extended Data Figs. 1c–e&2a–e; **Supplementary Table 3**)
Genes (28): AGR2, ANXA1, ANXA2, CLDN4, CST1, ELF3, EPAS1, GABRP, GSTP1, HSPB1, KRT18, KRT19, KRT8, LGALS3, MGST1, PRSS23, S100A4, S100A6, S100P, SAT1, SERPINB3, SERPINB4, TMSB10, TSPAN1, TXN, UGT2A2, VMO1, WFDC2

Column: NIHMS979718-supplement-Sup_Table_3.xlsx-Fig2b_Glandular-Unnamed_0
Caption: a reproducible distribution of cell types across patients (Fig. 1b,c; Extended Data Figs. 1c–e&2a–e; **Supplementary Table 3**)
Genes (34): AZGP1, BPIFA1, BPIFB1, C6orf58, CA2, CCL28, CST3, CXCL17, DMBT1, FAM3D, FDCSP, HP, LRRC26, LTF, LYZ, NDRG2, NUCB2, ODAM, PHLDA1, PIGR, PIP, PPP1R1B, PRR4, RNASE1, SCGB3A1, SEC11C, SLC12A2, SLPI, SSR4, STATH, TCN1, TMED3, XBP1, ZG16B

Column: NIHMS979718-supplement-Sup_Table_3.xlsx-Fig2b_Ciliated-Unnamed_0
Caption: a reproducible distribution of cell types across patients (Fig. 1b,c; Extended Data Figs. 1c–e&2a–e; **Supplementary Table 3**)
Genes (34): AGR3, ATP5IF1, CALM1, CAPS, CAPSL, CCDC170, CFAP144, CFAP276, CIB1, CIMAP3, CIMIP1, DNAH5, DYNLL1, DYNLT1, GSTA1, HOATZ, HSP90AA1, IFT57, MORN2, NUCB2, OMG, PIERCE1, PRDX5, PSENEN, RSPH1, SNTN, SPA17, SPMIP6, TMEM190, TPPP3, TSPAN1, TUBA1A, TUBB4B, ZMYND10

Column: NIHMS979718-supplement-Sup_Table_3.xlsx-Fig2d_Diff_Sec_DiffExpr-Unnamed_0
Caption: a reproducible distribution of cell types across patients (Fig. 1b,c; Extended Data Figs. 1c–e&2a–e; **Supplementary Table 3**)
Genes (257): ABCA13, ABCC4, ACAP2, ADD3, ADIRF, AHNAK, AHR, AKR1C2, AKR1C3, ALCAM, ALDH1A1, ALDH2, ALDH3A1, ALDH3A2, ALOX15, ANK3, ANPEP, APLP2, APOD, AQP3, AQP5, ARSD, ATRX, AVPI1, B4GALT5, BAG1, BAZ2B, BLTP1, BPIFB1, BTG1, C6orf58, CA12, CCL26, CD44, CD74, CD82, CDC42BPA, CDH26, CEACAM5, CFD, CFH, CHL1, CHP2, CLCA4, CLEC2B, CLSTN1, CLU, COBLL1, COL6A1, CRACR2B, CRYM, CSRP2, CST1, CST2, CST4, CTSB, CTSL, CXCL1, CYP2A13, CYP2F1, CYP2J2, CYP4B1, DAPL1, DDIT4, DHCR24, DST, DUSP1, DUSP2, DUSP6, EGFR, EGLN3, EGR1, EGR2, ELAPOR1, EPAS1, EPHX1, ERN2, EXPH5, F3, FAM107A, FAM3B, FAM3D, FBXO32, FLRT3, FMO2, FMO3, GCNT3, GDF15, GK5, GLUL, GOLGB1, GSN, GSTA1, HES1, HLA-A, HLA-B, HLA-DRA, HLA-DRB1, HLA-DRB5, HLA-E, HLA-F, HNMT, HPGD, HS3ST1, ID1, ID2, IER3, IFI27, IGFBP3, IGFBP5, IL18, IL33, ISG20, ITGA2, ITM2B, JCHAIN, JUNB, KIF21A, KRT23, KRT6A, LBH, LDHA, LGALS7, LGALS8, LRIG3, LSAMP, LTF, LYPD2, LYZ, MDFIC, MFSD1, MIF, MMP10, MPP7, MRPS6, MRTFB, MSMB, MT-CO2, MT-ND4, MT-ND5, MUC15, MUC5B, MX1, MZB1, NDRG1, NEBL, NET1, NFIA, NFIB, NIBAN1, NOS2, NR4A2, NTRK2, NUCB2, NUPR1, ODF2L, OGFRL1, OXCT1, PARP14, PAX7, PDLIM1, PERP, PFKP, PI3, PIGR, PIK3R1, PIK3R3, PKP2, PLAAT4, PLCB4, PLS1, POSTN, PRDX1, PRDX6, PRKAR2B, PRKCD, PRSS23, PSCA, PTGFR, PTGS2, PTHLH, PTN, PTPN13, RBM25, RHOBTB3, RIMS1, RNF152, RPL10, RPL13A, RPL18A, RPL21, RPL30, RPL36, RPL7, RPS27, RPS4Y1, RPS7, RPSA2, RTN4, S100A10, S100A14, S100A2, S100A4, S100A9, SAMHD1, SCARB2, SCGB1A1, SCGB3A1, SCNN1A, SCNN1B, SDC4, SEC14L1, SELENOP, SEMA3A, SEMA3C, SERINC5, SERPINB13, SERPINB2, SERPINB3, SERPINB4, SKIL, SLC15A2, SLC44A2, SLC6A14, SLC6A8, SLITRK6, SNRNP200, SORD, SPINK5, SREBF1, SRGN, SSR4, STAT1, STATH, STEAP4, STOM, TFDP2, TFF3, THOC2, TMEM213, TMPRSS11D, TMSB4X, TMT1A, TMX4, TNC, TOB1, TRAK2, TRIM24, TSC22D1, TSPAN8, TXNIP, UGT2A2, XAF1, ZFP36L1, ZFP36L2, ZG16B, ZNF90

Column: NIHMS979718-supplement-Sup_Table_3.xlsx-Fig2e_Epi_Surgery_Scrape-Unnamed_0
Caption: a reproducible distribution of cell types across patients (Fig. 1b,c; Extended Data Figs. 1c–e&2a–e; **Supplementary Table 3**)
Genes (238): AGR3, AK7, ALDH3B1, AQP3, ARHGAP18, ARL3, ARMC3, ATP5IF1, AZGP1, BCAM, BTF3, C6orf58, CA2, CALM1, CALM2, CAPS, CAPSL, CCDC146, CCDC170, CCL28, CCN1, CCN2, CD55, CD59, CD9, CDHR3, CEACAM5, CETN2, CFAP126, CFAP144, CFAP263, CFAP276, CFAP300, CFAP43, CFAP44, CFAP45, CFAP90, CFAP95, CIB1, CIBAR2, CIMAP1B, CIMAP3, CIMIP1, CKB, CLDN10, CLXN, CST3, CTSS, CXCL2, DMBT1, DNAH12, DNAH5, DNAI4, DNALI1, DRC9, DST, DUSP1, DYDC2, DYNLL1, DYNLRB2, DYNLT1, DYNLT4, EFHC1, EGR1, EIF1, ENKUR, EPAS1, ERICH3, ETS2, EZR, FAM216B, FAM229B, FAM81B, FAU, FDCSP, FOS, FOSB, FOXJ1, GSTA1, HES1, HMGN3, HOATZ, HP, HSP90AA1, HSPB1, HSPH1, IFITM3, IFT57, IK, IL33, JUN, JUNB, KIF9, KRT15, KRT17, KRT5, KRT71, LRRC23, LRRC26, LRRIQ1, LTF, LYZ, MLF1, MMP10, MORN2, MT1X, MUC1, MUC5AC, NDRG2, NME5, NQO1, NUCB2, NUDC, ODAM, ODF2L, OMG, OSCAR, PCM1, PEBP1, PERP, PFDN5, PHLDA1, PI3, PIERCE1, PIP, PLAC8, POSTN, PPP1R1B, PRDX5, PRNP, PRR4, PSENEN, RACK1, RDH10, RNASE1, ROPN1L, RPL10A, RPL11, RPL12, RPL13, RPL13A, RPL14, RPL15, RPL18, RPL19, RPL23, RPL24, RPL26, RPL27, RPL27A, RPL28, RPL3, RPL30, RPL31, RPL32, RPL34, RPL35, RPL35A, RPL37, RPL37A, RPL4, RPL41, RPL5, RPL6, RPL7A, RPL8, RPLP0, RPLP1, RPLP2, RPS11, RPS12, RPS13, RPS14, RPS15, RPS15A, RPS16, RPS18, RPS19, RPS20, RPS21, RPS23, RPS24, RPS25, RPS27A, RPS29, RPS3, RPS4X, RPS5, RPS6, RPS8, RPS9, RRAD, RSPH1, RSPH4A, RSPH9, S100A1, S100A2, SAXO2, SCGB2A1, SCGB3A1, SEC11C, SELENOM, SERPINB4, SERPINF1, SLC12A2, SLC44A4, SLC6A6, SMIM22, SNTN, SOCS3, SPA17, SPAG16, SPAG6, SPATA18, SPEF2, SPMIP6, SSR4, STATH, SYNE1, TCN1, TEKT1, TMC5, TMED3, TMEM190, TNC, TP63, TPPP3, TPT1, TSPAN11, TSPAN13, TUBA1A, TUBB4B, UFC1, ZBBX, ZFP36, ZFP36L1, ZG16B, ZMYND10

Column: NIHMS979718-supplement-Sup_Table_3.xlsx-Fig2e_Epi_Surgery_Scrape-gene
Caption: a reproducible distribution of cell types across patients (Fig. 1b,c; Extended Data Figs. 1c–e&2a–e; **Supplementary Table 3**)
Genes (262): AGR2, AGR3, AK7, ALDH1A1, ALDH3B1, AQP3, ARHGAP18, ARL3, ARMC3, ATP5IF1, AZGP1, BCAM, BPIFA1, BPIFB1, BTF3, C6orf58, CA2, CALM1, CALM2, CAPS, CAPSL, CCDC146, CCDC170, CCL28, CCN1, CCN2, CD55, CD59, CD9, CDHR3, CEACAM5, CETN2, CFAP126, CFAP144, CFAP263, CFAP276, CFAP300, CFAP43, CFAP44, CFAP45, CFAP90, CFAP95, CIB1, CIBAR2, CIMAP1B, CIMAP3, CIMIP1, CKB, CLDN10, CLDN4, CLXN, CP, CST3, CTSS, CXCL17, CXCL2, DMBT1, DNAH12, DNAH5, DNAI4, DNALI1, DRC9, DST, DUSP1, DYDC2, DYNLL1, DYNLRB2, DYNLT1, DYNLT4, EFHC1, EGR1, EIF1, ENKUR, EPAS1, ERICH3, ETS2, EZR, FAM216B, FAM229B, FAM81B, FAU, FDCSP, FOS, FOSB, FOXJ1, GSTA1, HES1, HMGN3, HOATZ, HP, HSP90AA1, HSPB1, HSPH1, IFITM3, IFT57, IK, IL33, JUN, JUNB, KIF9, KRT15, KRT17, KRT19, KRT5, KRT7, LCN2, LGALS3, LRRC23, LRRC26, LRRIQ1, LTF, LYPD2, LYZ, MLF1, MMP10, MORN2, MSMB, MT1X, MUC1, MUC16, MUC5AC, NDRG2, NME5, NQO1, NUCB2, NUDC, ODAM, ODF2L, OMG, PABPC1, PCM1, PEBP1, PERP, PFDN5, PHLDA1, PI3, PIERCE1, PIGR, PIP, PLAC8, POSTN, PPP1R1B, PRDX5, PRNP, PRR4, PSCA, PSENEN, RACK1, RDH10, RNASE1, ROPN1L, RPL10A, RPL11, RPL12, RPL13, RPL13A, RPL14, RPL15, RPL18, RPL19, RPL23, RPL24, RPL26, RPL27, RPL27A, RPL28, RPL3, RPL30, RPL31, RPL32, RPL34, RPL35, RPL35A, RPL37, RPL37A, RPL4, RPL41, RPL5, RPL6, RPL7A, RPL8, RPLP0, RPLP1, RPLP2, RPS11, RPS12, RPS13, RPS14, RPS15, RPS15A, RPS16, RPS18, RPS19, RPS20, RPS21, RPS23, RPS24, RPS25, RPS27A, RPS29, RPS3, RPS4X, RPS5, RPS6, RPS8, RPS9, RRAD, RSPH1, RSPH4A, RSPH9, S100A1, S100A2, S100A4, S100A6, S100P, SAT1, SAXO2, SCGB2A1, SCGB3A1, SEC11C, SELENOM, SERPINB3, SERPINB4, SERPINF1, SLC12A2, SLC44A4, SLC6A6, SLPI, SMIM22, SNTN, SOCS3, SPA17, SPAG16, SPAG6, SPATA18, SPEF2, SPMIP6, SSR4, STATH, SYNE1, TCN1, TEKT1, TMC5, TMED3, TMEM190, TMSB4X, TNC, TP63, TPPP3, TPT1, TSPAN1, TUBA1A, TUBB4B, UFC1, VMO1, WFDC2, XBP1, ZBBX, ZFP36, ZFP36L1, ZG16B, ZMYND10

Column: NIHMS979718-supplement-Sup_Table_3.xlsx-Fig2f_Secretory_with_stats-Unnamed_0
Caption: a reproducible distribution of cell types across patients (Fig. 1b,c; Extended Data Figs. 1c–e&2a–e; **Supplementary Table 3**)
Genes (82): AGR2, ALDH3A1, ANKRD36C, ATP1B1, BTG2, CEACAM6, COX7C, COXFA4L3, CST11, CST2, CXCL17, DUSP1, EGLN3, EGR1, EIF1, FAU, FMO3, FOS, GADD45B, GAPDH, HES1, HLA-B, ID1, IER3, JUN, JUNB, KRT71, LGALS3, LRP1, LYPD2, LYZ, MGST1, MT1E, MT1X, MUC12, MUC4, NR4A1, POSTN, PRSS23, PSCA, PTHLH, RARRES1, RHOB, RPL13A, RPL19, RPL27, RPL28, RPL3, RPL30, RPL34, RPL35, RPL37, RPL38, RPL39, RPL7A, RPL9, RPLP2, RPS13, RPS15A, RPS2, RPS20, RPS21, RPS23, RPS27A, RPS28, RPS29, RPS3, RPS4X, RPS5, S100A13, S100A4, S100A8, S100P, SAT1, SCGB1A1, STATH, TMEM213, UGT2A2, WFDC2, ZFP36, ZFP36L1, ZG16B

Column: NIHMS979718-supplement-Sup_Table_3.xlsx-Fig2f_Secretory_with_stats-gene
Caption: a reproducible distribution of cell types across patients (Fig. 1b,c; Extended Data Figs. 1c–e&2a–e; **Supplementary Table 3**)
Genes (113): AGR2, ALDH3A1, ALOX15, ANKRD36C, ATP1B1, BPIFB1, BTG2, CD9, CEACAM5, CEACAM6, COX7C, COXFA4L3, CST1, CST2, CST4, CXCL17, DUSP1, EGLN3, EGR1, EIF1, FAU, FMO3, FOS, GADD45B, GAPDH, HES1, HLA-B, ID1, IER3, IGFBP3, JUN, JUNB, KRT7, LCN2, LGALS3, LYPD2, LYZ, MGST1, MT1E, MT1X, MUC1, MUC4, NR4A1, POSTN, PRSS23, PSCA, PTHLH, RARRES1, RHOB, RPL11, RPL12, RPL13, RPL13A, RPL15, RPL19, RPL26, RPL27, RPL27A, RPL28, RPL3, RPL30, RPL31, RPL32, RPL34, RPL35, RPL35A, RPL37, RPL37A, RPL38, RPL39, RPL5, RPL7A, RPL9, RPLP1, RPLP2, RPS12, RPS13, RPS14, RPS15A, RPS18, RPS19, RPS2, RPS20, RPS21, RPS23, RPS24, RPS27A, RPS28, RPS29, RPS3, RPS4X, RPS5, RPS6, RPS8, S100A13, S100A4, S100A8, S100A9, S100P, SAT1, SCGB1A1, SERPINB3, SERPINB4, SLPI, STATH, TFF3, TMEM213, TPT1, UGT2A2, WFDC2, ZFP36, ZFP36L1, ZG16B

Column: NIHMS979718-supplement-Sup_Table_3.xlsx-Fig2f_SecretoryGeneList_Heatmap-WFDC2
Caption: a reproducible distribution of cell types across patients (Fig. 1b,c; Extended Data Figs. 1c–e&2a–e; **Supplementary Table 3**)
Genes (57): AGR2, ALDH3A1, ALOX15, ANKRD36C, BPIFB1, BTG2, CD55, CD9, CEACAM5, CEACAM6, COX7C, COXFA4L3, CST1, CST2, CST4, CXCL17, DUSP1, EGLN3, EGR1, HES1, HLA-B, IER3, IGFBP3, JUNB, KRT7, LCN2, LGALS3, LYPD2, MGST1, MUC1, MUC4, PIGR, POSTN, PSCA, PTHLH, RARRES1, RPL30, RPS12, RPS6, RPS8, S100A13, S100A4, S100A6, S100A8, S100A9, S100P, SAT1, SCGB1A1, SERPINB3, SLPI, TFF3, TMSB4X, TPT1, TSPAN1, UGT2A2, VMO1, ZFP36

Column: NIHMS979718-supplement-Sup_Table_3.xlsx-Fig3g_Basal-Unnamed_0
Caption: a reproducible distribution of cell types across patients (Fig. 1b,c; Extended Data Figs. 1c–e&2a–e; **Supplementary Table 3**)
Genes (23): ADH7, ALDH3A2, BCAM, CCN1, CLDN1, DST, ETS2, KRT15, KRT17, KRT5, LAMB3, MPZL2, NTRK1, NTRK2, PDPN, RASSF6, S100A2, SFN, SLC6A6, SPINK5, TNC, TP63, TSC22D1

Column: NIHMS979718-supplement-Sup_Table_3.xlsx-Fig3g_Diff_Sec-Unnamed_0
Caption: a reproducible distribution of cell types across patients (Fig. 1b,c; Extended Data Figs. 1c–e&2a–e; **Supplementary Table 3**)
Genes (36): ALCAM, CDH26, CLDN7, CST1, CST2, CST4, EGLN3, GABRP, GDF15, IGFBP3, KRT7, KRT8, LCN2, LYPD2, MGST1, MSLN, MSMB, MUC1, MUC16, MUC5AC, NHERF1, NTS, PI3, POR, PSCA, S100A14, S100P, SCGB1A1, SLC31A1, SLC6A14, SORD, SPDEF, ST6GALNAC1, STEAP4, TMEM213, VMO1

Column: NIHMS979718-supplement-Sup_Table_3.xlsx-Fig3g_Glandular-Unnamed_0
Caption: a reproducible distribution of cell types across patients (Fig. 1b,c; Extended Data Figs. 1c–e&2a–e; **Supplementary Table 3**)
Genes (22): AZGP1, C6orf58, CA2, CCL28, CLDN10, DMBT1, FDCSP, HP, LPO, LRRC26, LTF, MUC5B, NDRG2, ODAM, PIP, PPP1R1B, S100A1, SCGB3A1, SLC12A2, STATH, TCN1, ZG16B

Column: NIHMS979718-supplement-Sup_Table_3.xlsx-Fig3g_Ciliated-Unnamed_0
Caption: a reproducible distribution of cell types across patients (Fig. 1b,c; Extended Data Figs. 1c–e&2a–e; **Supplementary Table 3**)
Genes (44): ARMC3, CAPS, CAPSL, CCDC146, CDHR3, CFAP144, CFAP276, CFAP90, CFAP95, CIBAR2, CIMAP1B, CIMAP3, CIMIP1, CLXN, DNAH12, DNALI1, DRC9, DYDC2, DYNLT4, ERICH3, FAM216B, FAM229B, FAM81B, FOXJ1, HOATZ, LRRIQ1, MORN2, NME5, PIERCE1, ROPN1L, RRAD, RSPH1, RSPH4A, SAXO2, SMIM22, SNTN, SPA17, SPAG6, SPMIP6, TEKT1, TMEM190, TPPP3, TSPAN19, ZMYND10

Column: NIHMS979718-supplement-Sup_Table_3.xlsx-Fig4a_basal_DiffExpr-Unnamed_0
Caption: a reproducible distribution of cell types across patients (Fig. 1b,c; Extended Data Figs. 1c–e&2a–e; **Supplementary Table 3**)
Genes (399): AAMDC, ABCA13, ACAP2, ACSS3, ACTB, ACTN1, ADAM9, ADM, ADRB2, AGR2, AKR1C2, AKR1C3, ALCAM, ALDH1A1, ALDH2, ALDH3A1, ALDH3A2, ALOX15, AMD1, ANO1, ANXA1, ANXA2, ANXA3, APOD, AQP3, AQP5, AREG, ARID5B, ARL4C, ARL6IP1, ARPC2, ARSD, AZGP1, BHLHE40, BIK, BPIFA1, BPIFB1, BRD2, BTF3, BTG3, C6orf58, CA12, CAV1, CAV2, CAVIN2, CBR1, CCDC51, CCL26, CCND1, CCND2, CD44, CD55, CD74, CD82, CD9, CD99, CDCP1, CDH26, CEBPD, CFH, CHD2, CHD9, CHP2, CITED2, CKB, CLCA4, CLEC2B, CLK1, CMYA5, CNN3, COBLL1, CP, CPXM2, CSRP2, CST1, CTNNAL1, CTNNB1, CTSB, CTSC, CTSD, CTSL, CXADR, CXCL1, CXCL17, CXCL2, CXCL8, CYP24A1, CYP2S1, CYP4B1, CYSTM1, DDIT3, DDIT4, DHRS7, DNAJB1, DSC3, DSE, DUSP1, DUSP2, DUSP6, EDN1, EFNA1, EGFR, EGLN3, EHF, ELOB, ELOVL5, EMP1, ENO1, EPAS1, EPDR1, EPHX1, ERN2, ETS2, EXPH5, FAM107A, FAM110C, FAM3B, FAM3D, FBXO32, FGFBP1, FLRT3, FMO3, FN1, FOSL1, FUS, FXYD3, GADD45G, GALNT7, GCHFR, GCLC, GCLM, GDF15, GEM, GLUL, GPC3, GPNMB, GPR155, GPRC5A, GPX3, GPX4, GSN, GSTP1, HAS2, HAS3, HES1, HEY1, HLA-A, HLA-B, HLA-DRA, HMGA1, HMGB3, HMGN3, HNMT, HS3ST1, HSD17B13, HSPA2, HSPH1, ID2, IFI27, IFI44, IFITM1, IFITM2, IFITM3, IGFBP3, IGFBP5, IL18, IL6, ITGB1, JAG1, JCHAIN, JUN, KBTBD3, KCNE3, KCNJ16, KIF21A, KLF10, KLF6, KLHL5, KRT17, KRT19, KRT6A, KRT7, KRT8, LAMB3, LAMTOR4, LBH, LDHA, LDLR, LGALS3, LGALS7, LGALS8, LGR6, LMNA, LOXL4, LRIG1, LRRC17, LRRFIP1, LTF, LYZ, MAN1A1, MAP3K8, MBNL2, MIF, MLF1, MMP10, MORF4L1, MRPS6, MRTFB, MSMB, MT-CO3, MT-ND1, MT1E, MT1G, MT1X, MT2A, MTCH1, MYADM, MYL12B, MYL6, MYL9, MYO10, NAB1, NABP1, NAMPT, NBPF10, NCOA7, NDRG1, NDRG2, NEBL, NEDD9, NET1, NFIB, NFKBIA, NOS2, NPPC, NRCAM, NRG1, NTRK2, NTS, NUPR1, OAZ1, OGFRL1, OXCT1, OXR1, PAPSS2, PARP14, PAWR, PAX7, PBX1, PCLO, PDPN, PFN1, PGAM1, PHLDA1, PHLDB2, PIGR, PIK3R1, PIK3R3, PIP, PLAAT4, PLEKHA1, PLEKHA5, PLEKHH1, PLS1, PMAIP1, PNN, POSTN, PRDX6, PRKAR2B, PSAP, PSMB3, PTGS2, PTHLH, PTN, PUM2, RARRES1, REXO2, RHOV, RIGI, RIMS1, RND3, RPL13A, RPL17, RPL18A, RPL21, RPL30, RPL41, RPL7, RPS18, RPS25, RPS27, RPS4X, RPS4Y1, RPSA2, RSRP1, RTN4, S100A10, S100A14, S100A2, S100A4, S100P, SAMHD1, SAT1, SCGB1A1, SCGB3A1, SCNN1A, SEC14L1, SEMA3A, SERF2, SERINC5, SERPINB10, SERPINB13, SERPINB2, SERPINB4, SERPINE1, SERPINE2, SERPINF1, SFN, SGK1, SH3BGRL3, SHISA5, SLC23A2, SLC2A1, SLC38A2, SLC5A3, SLC6A14, SLC7A8, SLITRK6, SMARCA2, SMARCAD1, SMOC2, SNCG, SNRPG, SOCS3, SPARCL1, SPINK5, SPRY1, SPRY2, SREBF1, SRGN, SSR4, ST6GAL1, STAT1, STATH, STOM, SULT1E1, SVIP, SYNGR2, SYNPO2, TACSTD2, TBC1D5, TBC1D9, TCIM, TFCP2L1, TFF3, TGFB2, TGIF1, THBS1, THSD4, TM4SF1, TMA7, TMEM123, TMEM213, TMPRSS11D, TMSB10, TMSB4X, TMX4, TNC, TNFAIP3, TNFRSF12A, TOB1, TOP2A, TPI1, TPM4, TRAK1, TRIM24, TSC22D1, TSLP, TSPAN1, TSPAN3, TXNDC17, TXNIP, UBB, UGT2A2, VAMP5, VAMP8, VCL, VSNL1, WFDC2, WIPI1, WNT4, XPR1, YBX1, YBX3, ZFP36L1, ZFP36L2, ZG16B, ZNF703, ZNF750

Column: NIHMS979718-supplement-Sup_Table_3.xlsx-Fig5a_ALI-Unnamed_0
Caption: a reproducible distribution of cell types across patients (Fig. 1b,c; Extended Data Figs. 1c–e&2a–e; **Supplementary Table 3**)
Genes (1096): A4GALT, ABCA1, ABI2, ABITRAM, ACAT1, ACKR3, ACTN1, ACTN4, ADGB, ADH5, ADH7, ADSS2, AGBL2, AGBL5, AHCY, AHNAK, AHNAK2, AHSA1, AK8, AK9, AKAP14, AKAP6, AKNA, AKR1B10, ALDH3A1, ALDH3A2, ALDH7A1, ALDOA, ALKBH5, ALMS1, ALOX15B, AMOTL1, AMOTL2, AMZ2, ANAPC5, ANK3, ANKH, ANKMY1, ANKRD42, ANKRD45, ANKRD54, ANKRD66, ANTXR1, ANXA5, ANXA7, AP2M1, APLP2, APOBEC4, APOO, APP, APPL2, ARFGEF1, ARHGAP39, ARMC2, ARMC9, ARPC1B, ARPC2, ARSI, ATP1B3, ATP2A2, ATP5MC3, ATP6V1D, ATP8B1, ATP9A, ATXN1, ATXN7L3B, AZIN1, B9D1, B9D2, BAIAP2L1, BAIAP3, BASP1, BBS4, BBS9, BCAM, BCL2L11, BDH1, BICC1, BICD2, BMP7, BNC1, BRD3OS, BSG, BTF3, BUD31, C10orf95, C11orf16, C12orf75, C1orf141, C1orf87, C20orf96, C21orf58, C22orf15, C2CD3, C2orf81, C5orf15, C7orf57, C9orf72, CA12, CAB39, CALD1, CALML4, CALR, CAMK2D, CAMSAP1, CAP1, CAPG, CAPN1, CAPS2, CARS1, CAST, CAT, CAV1, CAV2, CAVIN1, CBR1, CBX5, CBY1, CCDC13, CCDC138, CCDC148, CCDC157, CCDC171, CCDC181, CCDC191, CCDC192, CCDC24, CCDC28A, CCDC3, CCDC30, CCDC33, CCDC39, CCDC57, CCDC6, CCDC60, CCDC74B, CCDC78, CCDC81, CCDC88C, CCDC89, CCL14, CCND1, CCND2, CCT7, CD109, CD164L2, CD44, CD59, CD99, CDC14A, CDC20B, CDC42BPA, CDH13, CDH3, CDHR4, CDK6, CDKL1, CEMIP2, CENPM, CEP126, CEP162, CEP290, CEP83, CEP89, CEP97, CERKL, CES1, CES2, CES4A, CFAP100, CFAP107, CFAP119, CFAP161, CFAP184, CFAP20, CFAP20DC, CFAP210, CFAP221, CFAP299, CFAP36, CFAP46, CFAP47, CFAP54, CFAP57, CFAP58, CFAP61, CFAP65, CFAP69, CFAP70, CFAP73, CFAP74, CFAP77, CFAP91, CFAP96, CFH, CFL1, CHKA, CHMP5, CHPT1, CHST6, CIMIP2B, CIMIP6, CIPC, CIRSR, CKLF, CLBA1, CLCA2, CLCA4, CLDN1, CLIC3, CLSTN1, CLTB, CLU, CMIP, CNN2, CNTRL, COL12A1, COL17A1, COL21A1, COL28A1, COL4A6, COL7A1, COPRS, COQ4, CORO1C, CORO2A, COX4I1, COX6C, COX7B, COX7C, CPA4, CRABP2, CREBL2, CROCC, CRTAP, CSPP1, CSRNP1, CST6, CSTA, CSTPP1, CTSH, CTSV, CTXN1, CWH43, CXCL12, CXCL14, CYB561A3, CYB5D1, CYP2S1, CYSTM1, DALRD3, DAPK1, DAW1, DCAF8, DCDC1, DCDC2B, DCLRE1C, DDX3X, DENND2B, DENND6B, DGKA, DHCR24, DHX40, DHX57, DIAPH2, DIXDC1, DKK3, DLEC1, DMKN, DNAAF11, DNAAF3, DNAAF5, DNAAF6, DNAAF8, DNAH1, DNAH11, DNAH2, DNAI1, DNAI2, DNAI7, DNAJB13, DNAJB2, DNAJC10, DNAL4, DNPH1, DRC11, DRC12, DRC4, DRC5, DRC7, DRC8, DSC2, DSC3, DSE, DSG3, DSP, DST, DSTN, DUSP10, DUSP12, DUSP14, DUSP18, DUSP19, DUSP7, DYNC2I1, DYNC2I2, DYNC2LI1, DYNLRB1, DYNLT2B, DYNLT4, DYNLT5, DZANK1, DZIP1, DZIP1L, EBNA1BP2, ECRG4, EEF1A1, EEF1B2, EEF1D, EEF2, EFCAB11, EFCAB12, EFCAB13, EFCAB6, EFCAB7, EFEMP1, EFHB, EFHC2, EFNA1, EFNB1, EFNB2, EGFR, EHD2, EIF2AK3, EIF3K, EIF4EBP2, EIF5, EIF5A, ELK3, EML1, ENAH, ENDOG, ENKD1, ENO1, ENPP5, EP400, EPB41L4B, EPHB2, EPPK1, ERCC1, ERGIC3, ERICH5, ERMP1, EVPL, FADS2, FAIM, FAM13A, FAM174A, FAM227A, FAM47E-STBD1, FAT1, FAT2, FBL, FBP1, FBXO15, FBXO36, FBXW9, FCF1, FDFT1, FDPS, FDXR, FEM1C, FERMT1, FGFBP1, FHL2, FILIP1, FKBP5, FLACC1, FLNA, FNDC3B, FOCAD, FRMD6, FRMPD2, FSCN1, FSD1L, FST, FTH1, FTO, FUT6, FUZ, FZD6, GABARAPL1, GADD45GIP1, GALC, GALNS, GAPDH, GAS2L2, GBP6, GDI2, GET1, GFM2, GIPC1, GJA1, GJB2, GLB1L, GLIPR2, GLT8D1, GM2A, GNA11, GOLGA3, GPC1, GPNMB, GPR162, GPX3, GPX4, GRHL1, GRIN3B, GRN, GSR, GSTA2, GSTO1, GTF2F1, GTF2I, GZMM, H2AJ, HACD4, HADHA, HAGHL, HAS3, HDGF, HDLBP, HES4, HES6, HHLA2, HINT1, HIPK3, HMGA1, HMGCR, HMGCS1, HNRNPA1, HNRNPF, HOMER2, HPGD, HSP90AB1, HSP90B1, HSPA1A, HSPA4L, HSPA8, HSPB1, HSPB8, HSPBP1, HSPD1, HTRA1, HYDIN, ICA1L, IFI16, IFITM3, IFT122, IFT140, IFT25, IFT27, IFT38, IFT43, IFT46, IFT52, IFT56, IFT70A, IFT74, IFT80, IFT81, IFT88, IFTAP, IGFBP2, IGFBP3, IGFBP5, IGFBP6, IGFBP7, IGSF3, IL18, IL1RN, IL20RB, IL5RA, IMPDH2, IPO11, IQANK1, IQCB1, IQCE, IQCH, IQCK, IQGAP1, IQUB, IRAK3, ITCH, ITGA3, ITGA6, ITGB1, ITGB4, ITGB6, JAG1, JAG2, JHY, JOSD1, JPT1, JUP, KANSL1L, KATNB1, KATNIP, KCNE1, KDM7A, KIF19, KIF27, KIF3A, KIF3B, KIF6, KIFAP3, KLF9, KLHDC9, KLHL6, KLK10, KLK5, KNDC1, KPNA3, KRT13, KRT14, KRT15, KRT16, KRT17, KRT23, KRT5, KRT6A, KRT6C, KRT72, LAD1, LAMA3, LAMB1, LAMB3, LAMC2, LAP3, LBH, LCA5, LCA5L, LDHA, LDHB, LDLRAD1, LDLRAD4, LGALS1, LGALS7, LGALS7B, LIAT1, LIMS1, LITAF, LMLN, LMNA, LOXL4, LRRC27, LRRC34, LRRC4, LRRC43, LRRC45, LRRC49, LRRC56, LRRC61, LRRC71, LRRC73, LRRFIP1, LRWD1, LTB4R, LUZP1, LXN, LYPD3, MAFK, MAK, MAP1A, MAP1B, MAP4, MAP6, MAP9, MAPK15, MAPK8IP1, MAPRE3, MATCAP2, MBOAT2, MCAT, MCC, MDH1B, MEAF6, MED25, MFGE8, MGMT, MGST3, MID1IP1, MIPEP, MIPOL1, MKNK2, MMP28, MOK, MORF4L2, MORN1, MORN3, MPC2, MPDZ, MPV17L, MRC2, MRNIP, MROH9, MRPS21, MRPS31, MS4A8, MSMO1, MSN, MT-ND4L, MT2A, MTF1, MTMR2, MTSS1, MTUS1, MUC12, MYC, MYCBP, MYD88, MYH9, MYLK, MYO1E, MYO5A, MYOF, NAA20, NACA, NAP1L1, NAT1, NAT14, NCALD, NDNF, NDRG1, NDUFAF3, NDUFB1, NDUFB5, NDUFC1, NECTIN1, NECTIN2, NECTIN4, NEK1, NEK5, NELFE, NFAT5, NFE2L1, NFX1, NGRN, NHERF2, NHLRC4, NIPSNAP2, NLRP1, NME1, NME7, NME9, NOA1, NPM1, NR3C2, NR4A3, NSG1, NSUN7, NUCLEOLIN, NUPR1, OAS1, ODAD1, ODAD2, ODAD3, ODF2, OLFML2A, ORAI2, OSMR, OXSR1, P3H2, PACRG, PAICS, PALMD, PAM, PARK7, PCDH11X, PCNX4, PCYT2, PDCD4, PDCD6IP, PDLIM1, PDP1, PEBP1, PFN1, PFN2, PHACTR2, PHACTR3, PHGDH, PHLDA1, PHLDB2, PHTF1, PIH1D2, PIK3IP1, PIR, PITPNM1, PKIG, PKM, PKP1, PKP3, PLAAT2, PLAU, PLCH1, PLEC, PLEKHA2, PLEKHB1, PLLP, PLP2, PLS3, PNMA1, PODXL, POLD2, POLR2I, PPFIBP1, PPIA, PPID, PPIL6, PPOX, PPP1R14C, PPP1R16A, PPP1R42, PPP1R7, PPP4R3B, PPP6R1, PRDX1, PRDX3, PRDX5, PRIMPOL, PRKAR1A, PRKCD, PRNP, PROS1, PRR29, PRSS12, PRSS22, PRUNE2, PRXL2A, PSMF1, PSPH, PTGES3, PTGFRN, PTHLH, PTPN14, PTPN3, PTPRF, PTPRN2, PTPRS, PTPRU, PTTG1IP, PYCR2, PYGB, PZP, RAB27B, RAB36, RABL2B, RACK1, RAET1E, RALB, RAN, RAPGEFL1, RBBP8, RBKS, RBM24, RBM38, RBP1, RCAN3, REC8, RESF1, RFX2, RGCC, RGS22, RHOD, RHPN1, RHPN2, RIBC1, RIBC2, RIPOR2, RNF19A, RNF6, RNPEP, ROPN1L, RP1, RPA3, RPGR, RPGRIP1L, RPL10A, RPL11, RPL12, RPL13, RPL13A, RPL14, RPL15, RPL18, RPL19, RPL23, RPL24, RPL26, RPL27, RPL27A, RPL28, RPL29, RPL3, RPL30, RPL31, RPL32, RPL35, RPL36, RPL37, RPL37A, RPL38, RPL4, RPL5, RPL6, RPL7A, RPL8, RPLP0, RPLP1, RPLP2, RPS11, RPS12, RPS13, RPS14, RPS15, RPS15A, RPS16, RPS18, RPS19, RPS2, RPS20, RPS21, RPS23, RPS24, RPS27, RPS27A, RPS29, RPS3, RPS4X, RPS5, RPS6, RPS8, RPS9, RPSA, RRAGA, RSPH14, RSPH3, RUVBL1, RUVBL2, S100A10, S100A11, S100A14, S100A16, S100A2, S100A8, SAMD12, SAMD15, SAMD9, SANBR, SASH1, SAXO6, SCAMP2, SCD, SDC1, SEC14L1, SEC14L2, SECTM1, SELENOW, SERBP1, SERPINB13, SERPINB4, SERPINB5, SERPINB6, SERPINE2, SERPINH1, SESN3, SF3B2, SFN, SFXN3, SH3BGRL3, SH3KBP1, SH3PXD2B, SHC1, SIX1, SKP1, SLAIN2, SLC16A1, SLC16A7, SLC20A2, SLC22A4, SLC25A3, SLC25A4, SLC25A5, SLC25A6, SLC27A2, SLC38A1, SLC38A2, SLC39A6, SLC7A2, SLC7A5, SLFN13, SMDT1, SMIM19, SMPD2, SMYD2, SNRPD2, SNX18, SNX3, SOD1, SORD, SPAG11B, SPAG8, SPART, SPATA17, SPATA33, SPATA4, SPATA6, SPATS2L, SPG21, SPNS2, SPON2, SPRR1B, SPTBN1, SPTBN2, SQLE, SRD5A2, SRD5A3, SRP14, SSB, SSBP4, SSR1, ST14, ST3GAL4, ST6GALNAC2, STAU1, STEAP3, STK33, STK36, STK38, STMN1, STMND1, STOML3, STON2, STOX1, STPG1, STS, STX2, SUDS3, SULF2, SUN1, SUN2, SYF2, SYNE1, SYNGAP1, SYT8, SYTL1, SYTL3, TAGLN2, TAPBP, TBC1D8, TCP1, TCP11L2, TCTN2, TDRP, TEAD1, TEKT2, TEKT4, TENM2, TET2, TEX26, TEX9, TFPI2, TGFBI, TGM1, THBS1, TIMP1, TIMP2, TIMP3, TINAGL1, TJP1, TKT, TMEM106B, TMEM107, TMEM154, TMEM212, TMEM232, TMEM254, TMEM268, TMEM67, TMEM68, TMF1, TMPRSS11D, TMSB10, TMSB4X, TNFAIP2, TNFRSF19, TNIP1, TNS4, TOGARAM1, TOGARAM2, TOM1L2, TOMM34, TOMM7, TP53BP1, TP63, TP73, TPCN1, TPGS2, TPI1, TPM1, TPM4, TPPP, TPRG1L, TRADD, TRIM21, TRIM37, TRIP13, TRMT1L, TSC22D3, TSGA10, TSHZ2, TSNAXIP1, TSPAN11, TSPAN19, TSPO, TTBK2, TTC12, TTC16, TTC21A, TTC21B, TTC29, TTC5, TTLL10, TTLL5, TTLL7, TUBA1C, TUBA4A, TUBB, TUBB2A, TUBB6, TUBGCP2, TULP3, TUSC3, TXNDC17, TYMP, UBA52, UBAC1, UBB, UBE2H, UBXN11, UGDH, ULK4, UNC119B, UQCRC1, UQCRH, USP10, USP2, VCF2, VDAC3, VPS35, VRK3, VSNL1, VWA3A, WARS1, WDR11, WDR13, WDR19, WDR31, WDR35, WDR38, WDR49, WDR73, WDR90, WDR93, WDTC1, WNT10A, WNT7B, XPNPEP3, YBX1, YBX3, YWHAE, YWHAQ, YWHAZ, ZC2HC1A, ZC2HC1C, ZDHHC1, ZMYND12, ZNF185, ZNF217, ZNF273, ZNF3, ZNF440, ZNF474, ZNF487, ZNF664, ZNF688, ZSCAN18
